Paper: PMC9896012
Source: Rummagene, which extracts columns of genes from supplementary tables. Genes are given as human symbols even where the study used another organism, and not in the table's order.

Column: LSA-2022-01756_TableS1.docx-0-Gene
Genes (9): ALDH1A3, ANKRD37, ARL10, ASB2, CYP1B1, HPRT1, INSIG2, NDRG1, PFKFB4
